Paper: PMC9835581
Gene lists read by software from the paper's tables and supplementary files (Rummagene). Names were converted to human gene symbols, whatever the organism studied; row order is not kept.

Column: ACEL-22-e13752-s001.docx-0-Gene
Caption: and increased senescence‐associated β‐galactosidase (SA‐β‐Gal) activity (Figure 1e,f), along with additional senescence markers (Figure **S1**)  Appendix S1  Click here for additional data file
Genes (8): MMP1, MMP12, GFRAL, GAPDH, MMP3, MT-ND4, MMP10, IL6
